Paper: PMC9066377
Source: Rummagene, which extracts columns of genes from supplementary tables. Genes are given as human symbols even where the study used another organism, and not in the table's order.

Column: 8233840.f1.docx-0-Name
Caption: The sequences of all the primers  Click here for additional data file
Genes (7): KIFC2 MAPK8IP3 MMP11 MYBL2 TTLL3 UBAP1L UBE2C
